Paper: PMC5671353
Gene lists read by software from the paper's tables and supplementary files (Rummagene). Names were converted to human gene symbols, whatever the organism studied; row order is not kept.

Column: v1.xml-Table_2-Gene
Genes (12): TP53, IDH1, JAK2, MPL, ASXL1, SRSF2, U2AF1, TET2, CALR, SF3B1, IDH2, EZH2
